Paper: PMC13502809 (part 2 of 3)
Source: Rummagene, which extracts columns of genes from supplementary tables. Genes are given as human symbols even where the study used another organism, and not in the table's order.

Column: medi-105-e50194-s007.xlsx-Supplementary_Table_6-SYMBOL
Genes (2207): A1BG, A2ML1, AADACL4, ABAT, ABCA1, ABCA13, ABCC3, ABCC5, ABCC6, ABCG8, ABHD12B, ABHD16B, ABHD18, ABHD4, ABI2, ABI3, ABL1, ABLIM2, ABRACL, ABTB2, ACAD10, ACAN, ACAP3, ACBD6, ACHE, ACOT13, ACOT6, ACP3, ACSBG1, ACTL7B, ACTN2, ACVR2B, ADAM12, ADAMTS17, ADAMTS6, ADAMTSL1, ADAMTSL5, ADARB1, ADARB2, ADD1, ADGRB2, ADGRD1, ADGRL2, ADGRL4, ADIG, ADK, ADM2, ADNP, ADORA1, AEBP2, AEN, AFAP1, AFAP1L1, AFDN, AFG1L, AGER, AGO3, AGPAT3, AGPAT4, AGR3, AGT, AGTR1, AHDC1, AIDA, AIG1, AIM2, AIPL1, AIRE, AK5, AKAP6, AKR1E2, ALDH1B1, ALDH1L1, ALDH2, ALDH4A1, ALDH7A1, ALK, ALX4, ANAPC5, ANGPT4, ANK2, ANKRD13D, ANKRD2, ANKRD30A, ANKS1B, ANKS4B, ANKUB1, ANO2, ANO3, ANO4, ANTXRL, ANXA1, ANXA11, AP3M1, AP4B1, AP5Z1, APH1A, APLP1, APOA4, APOBEC3B, APOL6, APP, APRT, AQP1, AQR, ARAP3, ARF1, ARFGEF3, ARG2, ARHGAP25, ARHGAP26, ARHGAP42, ARHGAP5, ARHGAP8, ARHGEF10, ARHGEF2, ARHGEF26, ARHGEF38, ARHGEF40, ARHGEF7, ARID3A, ARID5A, ARIH1, ARL1, ARL15, ARL6IP6, ARMC6, ARMS2, ARNT, ARRDC3, ARSA, ARSJ, AS3MT, ASB13, ASB2, ASB4, ASF1A, ASIC2, ASPM, ASTN2, ASZ1, ATAD3A, ATAD3B, ATF6, ATG3, ATG5, ATMIN, ATOSB, ATOX1, ATP10A, ATP13A3, ATP2A2, ATP2B2, ATP5MC1, ATP5MGL, ATP6V0A4, ATP6V0D1, ATP6V1C2, ATP8A1, ATP8A2, ATP8B4, ATPAF2, ATPSCKMT, ATRN, ATXN1, ATXN1L, ATXN2, AXL, B4GALNT3, B4GALT1, BAG5, BAG6, BAMBI, BAX, BBS2, BBS4, BBS5, BCAR1, BCCIP, BCL2, BCL2L15, BCL2L2, BCS1L, BEAN1, BECN1, BEND7, BFAR, BFSP1, BICDL1, BLNK, BLTP2, BLTP3A, BMP1, BMP2, BMP2K, BNC2, BNIP3L, BNIP5, BORCS7, BPIFA2, BPIFB1, BPTF, BRAP, BRD8, BRD9, BRINP2, BRSK1, BSG, BSPH1, BST2, BTF3L4, BTLA, BUB1B, C10orf90, C10orf95, C11orf21, C12orf43, C16orf96, C17orf58, C19orf12, C1D, C1QA, C1orf159, C1orf94, C20orf173, C22orf31, C22orf39, C2CD2, C2orf80, C3, C4orf17, C5orf63, C6orf58, C7orf25, C7orf57, C8A, CA12, CA4, CA5A, CA9, CAAP1, CABIN1, CABP5, CABS1, CACHD1, CACNA1E, CACNA2D1, CACNA2D3, CACNB2, CACNB3, CACNG4, CACNG6, CADM1, CADPS2, CALCOCO1, CALCRL, CALD1, CAMK1D, CAMK2D, CAMKK2, CAMLG, CAMSAP2, CAMSAP3, CAMTA1, CAPN15, CAPN5, CAPZB, CARD18, CARD8, CARD9, CARMIL1, CASQ1, CASR, CAST, CASZ1, CATSPER3, CATSPERD, CATSPERT, CAVIN1, CAVIN4, CBLC, CBX1, CC2D1B, CCDC102B, CCDC112, CCDC148, CCDC172, CCDC178, CCDC186, CCDC3, CCDC34, CCDC59, CCDC63, CCDC85A, CCDC92, CCDC97, CCL15, CCL24, CCM2, CCNE2, CCNP, CCNYL1, CCR4, CCR7, CCSER1, CCT5, CCZ1, CD1C, CD209, CD33, CD34, CD38, CD68, CD69, CDA, CDC25C, CDC50A, CDH13, CDH16, CDH18, CDH20, CDH22, CDH23, CDH4, CDK15, CDK18, CDK2, CDK6, CDKL3, CDKN1A, CDKN2A, CDKN2B, CDPF1, CDYL, CEACAM4, CELA3B, CELF1, CELF2, CELF6, CELSR1, CELSR2, CEP57L1, CEP68, CEP95, CEPT1, CERK, CERKL, CERS1, CERS2, CERS4, CFAP161, CFAP20, CFAP418, CFAP61, CFAP77, CFH, CFHR3, CFHR5, CGN, CGNL1, CHAF1B, CHEK2, CHL1, CHN2, CHRD, CHRM3, CHRNA4, CHRNA7, CHRNB1, CHRNB3, CHST8, CIROZ, CISD1, CKS2, CLCA2, CLDN1, CLDN14, CLDN5, CLEC2D, CLECL1, CLGN, CLPB, CLPS, CLRN2, CLU, CLVS1, CLVS2, CLYBL, CMIP, CMTM7, CMTM8, CNBD2, CNGA1, CNIH3, CNN3, CNOT9, CNPY2, CNPY3, CNR2, CNTFR, CNTN4, CNTN5, CNTN6, CNTNAP1, CNTNAP2, COG5, COL12A1, COL15A1, COL19A1, COL4A1, COMMD10, COPRS, COPS4, COQ8B, CORO1C, CORO2B, COX6B1, COX7A2, COX7A2L, CPA2, CPA5, CPLANE2, CPNE1, CPNE4, CPNE6, CPT1C, CPVL, CR1, CREB3L2, CREB5, CREBBP, CREBL2, CRISPLD2, CRNN, CROCC, CRYGD, CSF1R, CSGALNACT1, CSMD1, CSMD2, CSNK1G2, CSRP3, CST8, CSTA, CSTF1, CTDSPL2, CTH, CTIF, CTNNA2, CTNNA3, CTNND2, CTPS1, CTSD, CTSK, CTSS, CUEDC1, CUX2, CWF19L1, CX3CL1, CXCL12, CXCL14, CXXC5, CYB5R4, CYBC1, CYFIP1, CYLD, CYP2R1, CYP3A5, CYP4A11, CYP4B1, CYP4X1, CYRIA, CYTH3, CYTIP, CYYR1, DAB1, DAB2, DAB2IP, DACH1, DACT1, DAZAP2, DBF4, DBH, DBX1, DCAF16, DCBLD2, DCC, DCDC2, DCLK1, DCLRE1B, DCTD, DCUN1D4, DDRGK1, DDTL, DDX1, DDX17, DDX31, DEFB118, DEGS1, DENND2A, DENND5A, DEPTOR, DGKD, DGKG, DHCR7, DHODH, DHX15, DHX32, DHX36, DIAPH3, DLC1, DLG2, DLGAP1, DLL1, DLL3, DMC1, DMPK, DMTF1, DMWD, DNA2, DNAAF11, DNAH11, DNAH14, DNAH5, DNAH9, DNAJB4, DNAJC5B, DNAL4, DNER, DNLZ, DNMT1, DOCK2, DOCK3, DOCK4, DOCK5, DOCK8, DOK5, DPH6, DPP10, DPP6, DPYD, DPYS, DRAM2, DRC3, DRG2, DSCAM, DSCAML1, DTL, DTNA, DUOXA1, DUSP29, DYNC1I1, DYSF, DZANK1, E2F3, E2F8, EBAG9, EBF3, ECE1, ECSIT, EDEM2, EDEM3, EDIL3, EDN1, EDN2, EDNRA, EED, EEF1A2, EEF2, EFCAB11, EFHD2, EFNA5, EFR3B, EGFL7, EGLN3, EHHADH, EIF2B5, EIF3A, EIF3F, EIF4A2, EIF4E3, ELAC1, ELF1, EMG1, EML6, EN2, ENAM, ENPP3, ENSA, ENTR1, EPB41L4A, EPB41L5, EPCAM, EPHA6, EPHA7, EPHB1, ERBB4, ERC2, ERGIC1, ERGIC2, ERGIC3, ERICH3, ERMN, ERP29, ESD, ESYT3, ETNPPL, ETS1, ETV1, ETV6, EXOC2, EYS, F11, FADS1, FADS2, FADS3, FAM110A, FAM111A, FAM111B, FAM124A, FAM133B, FAM13A, FAM151A, FAM177B, FAM193A, FAM193B, FAM20A, FAM20C, FAM3B, FAM81B, FANCE, FAR1, FAR2, FARP1, FARS2, FBLN7, FBN2, FBN3, FBXL22, FBXO30, FBXO32, FBXO39, FCAR, FCER2, FCGR2A, FCHO1, FCSK, FEN1, FER, FES, FGA, FGD3, FGD5, FGF1, FGF18, FHDC1, FHIT, FHL3, FHOD3, FIBIN, FIGN, FIP1L1, FKBP4, FLG, FLG2, FLRT2, FLT3LG, FLVCR1, FMN1, FMNL2, FN1, FNDC3B, FOXF1, FOXN3, FOXP1, FPGT, FPGT-TNNI3K, FREM1, FRMD3, FRMD4A, FRMD4B, FRMD5, FSTL4, FSTL5, FUBP3, FURIN, FUT2, FYN, FZD3, G3BP1, GAB1, GABARAPL1, GABBR1, GABRA6, GAK, GAL3ST1, GALNT16, GALNT17, GALNT18, GALNT2, GALNT4, GAPVD1, GARIN2, GARRE1, GAS6, GAS7, GATAD1, GATD3, GCHFR, GCLC, GCNT3, GCSH, GDF1, GDF5, GDPD5, GEMIN4, GET3, GFM2, GFPT1, GFPT2, GGA1, GHRHR, GID4, GIGYF2, GIMAP4, GIPC2, GJB2, GJD4, GLI2, GLI3, GLIS3, GLP1R, GLS, GLYAT, GLYATL1, GLYATL2, GLYCTK, GMDS, GMEB2, GMNC, GNG7, GNGT1, GNGT2, GOLGA7B, GOLPH3, GOLPH3L, GOT2, GPAA1, GPATCH2, GPC5, GPC6, GPI, GPR146, GPR149, GPR18, GPR20, GPR22, GPR63, GPR75-ASB3, GPRC5B, GRAMD1C, GRAMD2B, GRHPR, GRID1, GRID2, GRIK2, GRK2, GRK3, GRK5, GRK7, GRM5, GRM7, GSAP, GSDME, GSG1L, GSTA5, GSTM4, GSTO1, GSTT2, GSTZ1, GTF3C4, GTF3C5, GTSE1, GUCY1A1, GUCY2C, GUK1, GULP1, GYG1, GYPC, H1-6, H2AJ, HAPLN1, HARS2, HAUS6, HAVCR1, HBP1, HDAC1, HDAC11, HDAC4, HDAC9, HDC, HDGFL1, HDHD5, HEBP1, HEBP2, HECTD2, HECTD4, HECW1, HECW2, HERC1, HERPUD2, HEXA, HGFAC, HHAT, HIGD2B, HIKESHI, HIRA, HK1, HLTF, HMBS, HMGN2, HMOX1, HNF1A, HNRNPA0, HNRNPH3, HNRNPUL1, HORMAD1, HOXA3, HOXA7, HP, HPR, HPS3, HRH1, HRH4, HRNR, HROB, HS3ST2, HS3ST3A1, HS3ST4, HSD11B1, HSPA8, HSPBP1, HTR2A, HTT, HYLS1, IAPP, IBSP, IBTK, ICA1, ICA1L, ICMT, ID2, IDH3B, IFFO2, IFI35, IFITM3, IFT22, IFT38, IGDCC4, IGF2BP1, IGF2BP2, IGF2R, IGLON5, IGSF11, IGSF9, IKZF4, IL12RB1, IL1R2, IL1RN, IL26, IL40, IL4R, IL6R, ILF3, ILRUN, IMPA1, INHBC, INPP4B, INPP5D, INPP5F, INPP5K, INTS7, INTS8, IP6K3, IPMK, IPO13, IPO5, IQSEC1, IQSEC3, IRAK3, IREB2, IRF8, ISM1, ISOC1, IST1, ITFG1, ITGA1, ITGA2, ITGA2B, ITGA4, ITGB2, ITPR2, ITPRID2, ITPRIP, ITPRIPL2, JAK1, JAKMIP1, JAZF1, JCAD, JMJD4, KANK2, KANK3, KANSL1L, KAT2B, KAT5, KATNAL1, KAZN, KCMF1, KCNA2, KCNAB1, KCNAB2, KCNC3, KCNG2, KCNH7, KCNIP1, KCNIP4, KCNJ11, KCNJ13, KCNJ6, KCNK5, KCNK7, KCNK9, KCNMA1, KCNN3, KCNQ2, KCNQ4, KCNQ5, KCNT2, KCTD3, KDM1B, KDM2A, KIAA0040, KIAA0319, KIAA0319L, KIAA1549L, KIF15, KIF17, KIF18A, KIF1C, KIF25, KIF26B, KIF6, KIFBP, KIRREL2, KLF12, KLF3, KLHDC9, KLHL1, KLHL25, KLHL29, KLHL7, KMT5B, KPNA7, KRCC1, KRT33B, KRT37, KRT80, KRTAP13-2, KRTAP19-8, KRTAP5-3, KSR2, KTI12, L3MBTL4, LAMA1, LAMA2, LAMA4, LAMC2, LARGE1, LARS1, LCA5L, LCAT, LCN15, LCN6, LCOR, LCORL, LDB3, LDLR, LDLRAD1, LEFTY2, LEKR1, LGALSL, LGI1, LGR4, LHFPL3, LHX4, LHX6, LHX9, LILRA1, LILRA2, LILRB1, LIMS1, LIMS2, LIN54, LIN7C, LINGO2, LIPA, LIPC, LKAAEAR1, LLPH, LMBR1, LMNA, LMO2, LMOD3, LMTK3, LMX1A, LNX1, LOXHD1, LPA, LPAR3, LPCAT2, LPGAT1, LPL, LRATD2, LRCH1, LRFN3, LRG1, LRIG3, LRP12, LRP1B, LRP3, LRRC38, LRRC40, LRRC4C, LRRC52, LRRC63, LRRC66, LRRC7, LRRC8B, LRRC8D, LRRIQ3, LRRN1, LRRTM4, LRTM1, LSAMP, LSM4, LST1, LTK, LTV1, LYNX1, LYPLA2, LYRM4, LYSMD3, LYZ, LYZL2, MACF1, MACROD2, MACROH2A1, MAD1L1, MAFK, MAGI1, MAGI2, MAJIN, MALL, MALRD1, MAML2, MAMSTR, MAN1A1, MAP10, MAP1S, MAP2K2, MAP3K6, MAP4K4, MAP4K5, MAP6, MAP7, MAPK1, MAPKAPK5, MARK3, MARK4, MAT2A, MATCAP1, MBNL2, MBOAT2, MBOAT7, MBP, MBTD1, MC3R, MCHR1, MCL1, MDGA1, MDH1, MECR, MED11, MED15, MED17, MED9, MEF2C, MEGF11, MEGF6, MEPE, METTL15, METTL21C, METTL22, METTL25, METTL4, METTL5, METTL9, MFSD11, MGAT4B, MGAT5, MIA3, MICAL1, MIGA1, MIMS2, MINDY4B, MIPEP, MIPOL1, MISO1, MKLN1, MKS1, MLYCD, MMADHC, MMD, MMP1, MMP14, MMP16, MMP27, MMP3, MMS19, MNAT1, MNS1, MNX1, MOB1A, MOCOS, MOCS2, MOGAT3, MORC3, MORN1, MPG, MRAS, MREG, MRFAP1, MRGPRX2, MRPL13, MRPL40, MRPL48, MRPL49, MRPL50, MRPL9, MRPS28, MRRF, MRTFB, MSI2, MSL1, MSR1, MSRA, MSRB2, MT1E, MT2A, MTAP, MTCL2, MTIF2, MTO1, MTPAP, MTRES1, MTTP, MUC21, MYADM, MYBPH, MYEOV, MYL2, MYL3, MYO10, MYO16, MYO1C, MYO6, MYOF, MYOM1, MYPN, MYRF, MYT1, NAA16, NAA25, NAAA, NAALADL2, NABP1, NAGLU, NALCN, NALF1, NAV2, NBEAL1, NBPF3, NCALD, NCAPG, NCOA1, NCR3LG1, NCSTN, NDRG2, NDRG3, NDRG4, NDUFAF7, NECTIN2, NEDD4L, NEDD9, NEIL3, NEK2, NEK8, NELL1, NETO2, NFATC2, NFIA, NFIB, NFKBID, NFS1, NFU1, NGB, NGEF, NGRN, NHLRC3, NHSL1, NIBAN1, NIFK, NIPAL1, NKAPL, NKD1, NLRP11, NLRP2, NLRP7, NLRP9, NME7, NMRK1, NNT, NOA1, NOCT, NOS1AP, NPAS1, NPAS3, NPFF, NPHS1, NPNT, NPPA, NPR3, NPTN, NPTX2, NPY, NR1D1, NR1H4, NR3C1, NREP, NRG2, NRG3, NRP1, NRP2, NRXN1, NRXN3, NSA2, NSD2, NSMCE2, NT5C1A, NTM, NTN1, NTNG1, NTRK2, NUAK2, NUDT16, NUP107, NUS1, NUTM1, NUTM2F, NVL, NWD1, NXPH2, OASL, OAZ3, OBSCN, OCSTAMP, OGDH, OLFML3, OMP, OPALIN, OPCML, OPLAH, OPN4, OPRK1, OPRL1, OPTC, OR11H6, OR1A1, OR1J2, OR1L4, OR4C13, OR4C16, OR52I1, OR52L1, OR52N1, OR5AP2, OR5D14, OR5L2, OR5M10, OR5T1, OR6V1, OR8D2, OR8H1, OR8K1, OR8S1, OR8U1, OR8U3, OR9Q1, ORC1, OSBPL10, OSBPL1A, OTOG, OTOR, OTULINL, OVOL1, P2RY11, PA2G4, PAAF1, PABPC3, PABPC4, PAIP2, PAK6, PALLD, PALM2AKAP2, PAM16, PAN3, PAPOLB, PAQR3, PAQR8, PARD3, PARD3B, PARM1, PARN, PARP12, PARP14, PARP15, PARVB, PATJ, PAX5, PAX9, PBOV1, PBX1, PCBP1, PCCB, PCDH15, PCDHB1, PCDHGA1, PCDHGA10, PCDHGA11, PCDHGA12, PCDHGA2, PCDHGA3, PCDHGA4, PCDHGA5, PCDHGA6, PCDHGA7, PCDHGA8, PCDHGA9, PCDHGB1, PCDHGB2, PCDHGB3, PCDHGB4, PCDHGB6, PCDHGB7, PCDHGC3, PCDHGC4, PCDHGC5, PCIF1, PCNX2, PCNX3, PCSK4, PCSK5, PCSK9, PDE10A, PDE1C, PDE8A, PDE8B, PDIA6, PDLIM3, PDLIM5, PDYN, PDZD2, PDZD7, PECR, PELO, PEX1, PEX11G, PEX2, PEX6, PFKFB3, PFN2, PGBD5, PGM5, PHACTR1, PHACTR3, PHB1, PHETA1, PHIP, PHKB, PHTF1, PHTF2, PI4K2B, PIAS4, PIGK, PIGO, PINX1, PIP4K2B, PITPNA, PITPNB, PITPNM3, PKNOX2, PLAC8L1, PLAC9, PLAUR, PLCB1, PLCB4, PLCH1, PLCL1, PLD5, PLEKHA1, PLEKHA7, PLEKHG1, PLG, PLIN2, PLPP3, PLPP4, PLVAP, PLXDC2, PMEL, PMFBP1, PMS1, PNMA8A, PNPLA2, PNPLA3, POC1B, POC1B-GALNT4, PODN, PODNL1, PODXL, POLD4, POLR2A, POLR3F, POMC, PON1, POP1, POR, POTEC, PPAN, PPAN-P2RY11, PPARA, PPARGC1A, PPFIA1, PPIB, PPM1F, PPM1K, PPP1R11, PPP1R17, PPP1R37, PPP1R3B, PPP1R9B, PPP2R5B, PPP2R5D, PPP6C, PPP6R1, PPT2, PRAMEF12, PRB3, PRDM11, PRDM13, PRDM9, PRELID3A, PRG3, PRH2, PRIMA1, PRKCA, PRKCG, PRKCH, PRKDC, PRKG1, PRKN, PRMT2, PRNP, PROCA1, PROCR, PRODH, PROSER1, PROX1, PRPF38B, PRPF40A, PRPF8, PRR5-ARHGAP8, PRSS1, PRSS37, PRSS50, PRTFDC1, PRXL2C, PSD3, PSG8, PSG9, PSMB3, PSMD11, PSMD14, PSME3IP1, PTCH1, PTCRA, PTDSS1, PTGFRN, PTGIS, PTH2R, PTN, PTPN11, PTPN22, PTPN4, PTPRB, PTPRD, PTPRH, PTPRK, PTPRM, PTPRN2, PTPRO, PTPRS, PTPRT, PTTG1, PUM3, PUS3, PVR, PWP2, PYGL, QKI, QTRT1, RAB19, RAB27B, RAB35, RAB38, RAB3B, RAB3GAP2, RAB5B, RABEPK, RACK1, RAD1, RAD9A, RADIL, RAI1, RALA, RALGPS2, RAP1GAP2, RAP1GDS1, RAPGEF5, RAPH1, RARB, RASD1, RASGRF1, RASSF8, RAVER2, RBAK, RBFOX1, RBFOX3, RBM12, RBM27, RBM47, RBM5, RBMS3, RBP1, RBPMS2, RC3H1, RCAN1, RCL1, RCN1, RDH11, RDH12, RECK, REEP6, REG1A, REG3A, RELA, REN, REST, REV3L, RFLNA, RFLNB, RGL3, RGS20, RGS22, RGS6, RGS7BP, RGS8, RGS9, RHBDF2, RHOF, RHPN1, RHPN2, RIC8A, RIDA, RILP, RIN2, RINT1, RIPOR2, RIPOR3, RIPPLY2, RLIG1, RLN2, RNASEH2A, RNASEH2C, RNASET2, RNF10, RNF126, RNF13, RNF130, RNF152, RNF207, RNF216, RNF220, RNF25, RNF41, RNF6, RNF8, RNFT2, ROBO2, ROBO4, ROMO1, ROR2, RORA, RPH3A, RPH3AL, RPL13A, RPL24, RPL6, RPS13, RPS28, RPS3, RPS6KA2, RPSA2, RPUSD3, RRP15, RRS1, RSKR, RSPH6A, RSPRY1, RSU1, RTN4, RUFY2, RUNDC3B, RUNX1, RUNX2, RUSC1, RYR2, RYR3, S100A11, S1PR1, S1PR2, S1PR3, S1PR5, SAA2, SALL3, SAMD3, SAMD5, SAMD9L, SAMM50, SAR1A, SASH1, SAT2, SAXO1, SAYSD1, SBDS, SBF1, SCAI, SCAMP5, SCAND1, SCARB1, SCEL, SCFD2, SCN1A, SCN2A, SCNN1B, SCP2, SCUBE2, SDAD1, SDC3, SDF2L1, SDK2, SDR42E1, SDS, SEC11C, SEC23IP, SEC24B, SELE, SELL, SELP, SEMA3C, SEMA5A, SEMA5B, SEMA6A, SEMA6B, SERP2, SERPINB7, SERTAD2, SETBP1, SETD1B, SETDB1, SETMAR, SETX, SF3A2, SFMBT2, SFRP2, SGCB, SGCD, SGCG, SGCZ, SGF29, SGIP1, SGPP1, SH2B3, SH3GL2, SH3GLB1, SHANK2, SHARPIN, SHBG, SHC3, SHCBP1, SHCBP1L, SHISA6, SIDT1, SIGLECL1, SIK3, SIN3B, SIPA1, SIX5, SKA3, SKOR2, SKP1, SKP2, SLA2, SLC12A3, SLC12A8, SLC14A2, SLC1A1, SLC1A7, SLC22A1, SLC22A2, SLC22A3, SLC23A2, SLC24A3, SLC25A17, SLC25A21, SLC25A3, SLC25A35, SLC25A40, SLC25A42, SLC26A2, SLC27A4, SLC27A6, SLC29A3, SLC2A7, SLC33A1, SLC34A2, SLC35A5, SLC35G6, SLC39A11, SLC39A7, SLC43A2, SLC43A3, SLC44A2, SLC44A3, SLC4A10, SLC4A5, SLC4A8, SLC6A15, SLC6A16, SLC6A6, SLC8A1, SLC8A3, SLC9A9, SLCO1A2, SLCO1B1, SLCO3A1, SLFN11, SLIT2, SLIT3, SLITRK3, SLX4, SMAD4, SMAD6, SMAD9, SMAGP, SMARCA4, SMARCAD1, SMC3, SMCHD1, SMCP, SMG7, SMIM11, SMIM29, SMOC1, SMR3A, SMURF1, SMURF2, SMYD3, SNAP25, SNAP91, SNAPC4, SNORC, SNRPC, SNRPD2, SNX11, SNX22, SNX29, SOCS5, SORCS1, SORCS2, SORCS3, SOX12, SOX5, SOX7, SP5, SPAG5, SPATA21, SPC24, SPDEF, SPDL1, SPECC1, SPIN1, SPINK5, SPPL3, SPRED1, SPRED2, SPRYD3, SPRYD4, SPSB1, SPTBN2, SPTLC2, SREBF1, SREBF2, SRL, SRSF4, SS18, SS18L1, SSB, SSBP3, SSPN, ST18, ST3GAL4, ST6GALNAC3, ST7, STAG1, STARD4, STAT3, STAT5B, STEAP1B, STK32B, STK36, STOML3, STPG2, STRN, STUM, STX11, STX7, STX8, STXBP5, SUCLG1, SUGP2, SULF1, SULF2, SULT1C2, SULT2B1, SUMF1, SUN2, SUOX, SUPT16H, SUPT6H, SURF4, SUSD2, SVEP1, SVIL, SVOP, SVOPL, SYNE1, SYNE2, SYNGR2, SYNPO2, SYNPR, SYT1, SYT12, SYT7, SYT8, TACC2, TACSTD2, TADA1, TAF1A, TAF7, TAFA1, TAFA5, TANK, TARBP1, TAS2R16, TAS2R7, TASP1, TAX1BP3, TBC1D16, TBC1D20, TBL3, TBR1, TCEA2, TCERG1L, TCF7, TCF7L1, TCHH, TCL1B, TDRD1, TEC, TEK, TEKT2, TEKT4, TENM2, TENM3, TENT5A, TERF2IP, TEX36, TFPI, TFRC, TGFB1, TGFBR2, TGM2, TGM6, THAP9, THEM6, THNSL2, THOC3, THRB, THSD7B, TIGD3, TIMM13, TIMM29, TIMP4, TIPARP, TJAP1, TLCD1, TLCD3A, TLCD5, TLK2, TLN2, TLR1, TLR2, TLR4, TMBIM4, TMC3, TMC8, TMCO1, TMEFF2, TMEM106B, TMEM116, TMEM123, TMEM132B, TMEM132C, TMEM132D, TMEM132E, TMEM150C, TMEM161A, TMEM175, TMEM184C, TMEM200A, TMEM202, TMEM215, TMEM243, TMEM244, TMEM253, TMEM258, TMEM97, TMPRSS11D, TMPRSS7, TNFRSF11A, TNFRSF18, TNFRSF19, TNIK, TNNI3K, TNR, TNRC6C, TNS4, TOM1L2, TOMM20L, TOMM40, TOP3B, TPD52L3, TPPP, TPR, TPRG1L, TRA2B, TRAF3IP3, TRAF7, TRAFD1, TRAM1L1, TRAP1, TRAPPC6A, TRAPPC9, TRERF1, TRIM16, TRIM17, TRIM22, TRIM32, TRIM5, TRIM51, TRIM55, TRIM6, TRIM6-TRIM34, TRIM67, TRIM68, TRIM8, TRIP13, TRMT61A, TRMT9B, TRMU, TRPC6, TRPM3, TRPM8, TRUB1, TSBP1, TSC2, TSHZ2, TSHZ3, TSN, TSPAN14, TSPAN32, TSPAN5, TSPAN9, TTC17, TTC21B, TTC28, TTC38, TTC7B, TTF2, TTLL11, TTLL6, TUB, TUBA8, TUBB4A, TUBB8, TUBG2, TUBGCP6, TUFT1, TVP23B, TWF1, TWIST1, TXNDC12, TYRP1, TYSND1, TYW2, UBA2, UBE2B, UBE2D2, UBE2E3, UBE2J2, UBE2QL1, UBE2S, UBE3C, UBE4B, UBIAD1, UBR5, UCKL1, UGT1A1, UGT1A10, UGT1A3, UGT1A4, UGT1A5, UGT1A6, UGT1A7, UGT1A8, UGT1A9, UHRF2, ULK2, UNC5C, UNC79, UNG, UPF2, UROS, USP24, USP28, USP3, USP38, USP7, UST, UTP25, UTP3, UTP6, UTRN, UVRAG, VANGL1, VAPA, VAT1L, VAV3, VCAM1, VDAC2, VEGFA, VGLL4, VIRMA, VNN2, VPREB1, VPS13D, VPS35L, VPS54, VRTN, VSNL1, VTI1B, VWA2, WAPL, WASF1, WASHC2C, WBP4, WDFY2, WDPCP, WDR12, WDR41, WDR97, WDTC1, WFDC1, WFDC3, WFDC5, WFS1, WNT2, WNT5B, WRAP73, WWC1, WWC2, WWOX, XIRP2, XPA, XRCC4, XYLB, XYLT2, YEATS4, ZBED2, ZBED8L, ZBTB10, ZBTB16, ZBTB2, ZBTB4, ZBTB41, ZBTB48, ZBTB5, ZBTB7A, ZBTB7C, ZC3H3, ZDHHC11, ZDHHC14, ZDHHC21, ZEB2, ZFAND2B, ZFAT, ZFHX4, ZFP30, ZFP69B, ZFPL1, ZFPM2, ZFR2, ZFYVE9, ZHX2, ZMAT4, ZMYM1, ZNF114, ZNF117, ZNF124, ZNF142, ZNF169, ZNF18, ZNF207, ZNF219, ZNF22, ZNF286A, ZNF331, ZNF335, ZNF385B, ZNF385D, ZNF440, ZNF441, ZNF491, ZNF492, ZNF493, ZNF507, ZNF534, ZNF540, ZNF571, ZNF572, ZNF578, ZNF579, ZNF600, ZNF644, ZNF664, ZNF681, ZNF682, ZNF692, ZNF706, ZNF71, ZNF738, ZNF766, ZNF77, ZNF778, ZNF821, ZNF831, ZNF837, ZNF878, ZNF93, ZNRF2, ZRANB2, ZSCAN10, ZSCAN22, ZSCAN25, ZSWIM2, ZW10, ZZZ3

Column: medi-105-e50194-s010.xlsx-Supplementary_Table_9-nearestGene
Genes (176): ACAN, ACAP3, ADAMTS17, ADGRB2, AGPAT5, AK5, ALDH1B1, ANK1, ANKRD16, AP3B1, APLP1, ARAP2, ATXN2, BMPER, BPIFA2, C1orf167, CALN1, CAPN14, CARD19, CATSPERD, CCAR1, CCDC102B, CCSER1, CD48, CDC50A, CDK1, CELSR2, CHD7, CLVS1, COMMD10, COX7A2L, CREB5, CSMD1, CUX2, DAB2, DBX1, DENND5B, DIP2C, DLC1, DLG5, DMTF1, DNAH5, DOCK2, DOCK5, DRD2, DST, DTL, DYNC1I2, EEF1E1, EIF4G3, EXOC2, EXOC5, FGD5, FN1, FOXO3, GALNT2, GBF1, GFRA1, GFRA2, GJB2, GPD2, GPR75-ASB3, GSPT1, GUCY1A1, HAVCR1, HDAC9, HECTD4, HEYL, HK1, HROB, HSPA8, ICA1, IGF2R, ILF3, INHBB, IRF8, KCNS3, KIAA1217, KLF12, KLF3, LARGE1, LCORL, LDLR, LEKR1, LGR4, LHFPL3, LIMS2, LIN7C, LPA, LRCH1, LRIG3, LTBP1, MC4R, MIA3, MLYCD, MOCS2, MTBP, MTSS1, MTTP, MYOF, NACA2, NBAS, NBPF3, NEBL, NGEF, NR1H4, NTM, PAPPA2, PCLO, PCSK2, PDE4B, PEX14, PHACTR1, PHF21B, PIP4K2A, PLEKHG1, PLEKHG4B, PMFBP1, POLR2A, POMC, POR, PPP1R9B, PRAMEF12, PRCP, PRKN, PSD3, PSG8, PTGFRN, PTP4A1, PTPDC1, PTPRD, PUM3, QKI, RARB, REEP3, RFLNB, RGL1, RNF122, ROBO1, ROBO2, RRP15, RUNX1, SCARB1, SCN7A, SH3GL2, SIDT1, SIGLECL1, SLC25A42, SLITRK1, SLITRK6, SLX4IP, SMOX, SNF8, SNRPC, STK32B, STXBP5, SUGCT, SYT7, TCHH, TMEM41B, TOX, TP63, TPD52L3, TRA2A, TTC28, TTC38, UQCC1, USP24, VEGFC, VIPR1, VSNL1, WDR87, XIRP2, ZCCHC10, ZDHHC13, ZFYVE9

Column: medi-105-e50194-s010.xlsx-Supplementary_Table_9-UpGene
Genes (74): ACAD10, ADAMTS3, AGPAT5, ALDH2, APOC1, BPIFB4, C1QTNF9B, C4orf17, C4orf54, CA12, CCDC102B, CD48, CELSR2, CFAP20DC, CLXN, COL12A1, COX4I1, COX7A2L, DAB2, DBX1, EEF1E1, FAM184B, GATAD2B, GJB2, GPD2, GRID1, GRK7, HECTD4, HROB, HSPA4, HSPA8, IL33, INHBB, KLF12, KRTAP4-6, LCORL, LPA, MMP12, MMP3, MTAP, MTTP, NAA25, NGEF, NINL, NRBF2, NRDC, ORC5, PARD3B, PMFBP1, POLR2A, PRAMEF1, PTPDC1, PTPN11, PTPRM, SHBG, SKAP1, SLC22A2, SMARCA4, SMOX, SP9, SPP2, SUSD3, TBX4, TCHHL1, TMEM243, TMEM41B, TPD52L3, TRAFD1, TYROBP, UBE2U, UQCC1, VEGFC, WDR33, ZBTB47

Column: medi-105-e50194-s010.xlsx-Supplementary_Table_9-SNP_Gene_ID
Genes (189): ACAD10, ACAN, ADAMTS17, ADGRB2, AIDA, AK5, ALDH1B1, ANK1, ANKRD16, APOC1, APOE, ARAP2, ARB2A, ARMH3, ATP8A1, ATXN2, ATXN7L3, BLTP3A, BMPER, BPIFA2, BRAP, C1orf167, C4orf17, CALN1, CAPN14, CASZ1, CATSPERD, CCAR1, CCSER1, CDC50A, CDK1, CDKN2A, CELSR2, CHD7, CIRSR, CLCN6, CLMP, CLVS1, COMMD10, CREB5, CRYBG1, CSMD1, CUX2, DAB2, DCAF16, DENND5B, DIAPH3, DIP2C, DLC1, DMTF1, DNAH5, DOCK5, DRD2, DST, EIF4G3, EML4, ENTPD6, EXOC2, FAM20A, FGD5, FN1, FOXO3, GALNT2, GFRA1, GIGYF2, GTSE1, HAVCR1, HDAC9, HECTD4, HK1, HSPA4, HSPA8, ICA1, IGF2R, IL33, ILRUN, INTS11, INTS7, ITGA2, ITGB5, JMJD1C, KCNJ15, KCNS3, KIAA1217, KLF12, KLF3, LARGE1, LCOR, LCORL, LDLR, LEKR1, LGR4, LIN7C, LPA, LRCH1, LRIG3, LTBP1, MACF1, MIA3, MMP12, MNAT1, MTBP, MTHFR, MTSS1, MTTP, MYOF, NAA25, NAGLU, NBAS, NBPF3, NCAPG, NEBL, NECTIN2, NINL, NR1H4, NTM, PAPPA2, PCSK2, PDE4B, PEX14, PHACTR1, PHF21B, PIP4K2A, PLEKHG1, PLEKHG4B, PLG, POLR2A, PPP1R9B, PRCP, PRKN, PSD3, PSG8, PSMD14, PTGFRN, PTP4A1, PTPN11, PUM3, QKI, QTRT1, RARB, RGL1, ROBO1, ROBO2, RPH3A, RRP15, RUNX1, SCAMP1, SCARB1, SH2B3, SH3GL2, SIDT1, SIGLECL1, SKAP1, SLC22A2, SLC22A3, SLC25A12, SLC25A16, SLC44A2, SLCO1A2, SLCO1B1, SLX4IP, SMARCA4, SMOX, SNRPC, STK32B, STXBP5, STYXL1, SUGCT, SUGP2, SYT7, TMEM116, TOMM40, TOX, TPD52L3, TTC28, TTC38, TTLL6, TYW1B, UQCC1, USP24, VEGFC, VRK1, VSNL1, WDR33, XIRP2, ZCCHC10, ZDHHC13, ZNF527, ZNF540
